Paper: PMC11327903
Gene lists read by software from the paper's tables and supplementary files (Rummagene). Names were converted to human gene symbols, whatever the organism studied; row order is not kept.

Column: jamaophthalmol-e242891-s001.pdf-2-Gene_Name
Genes (10): APOE, BRIX1, CH25H, DDX60L, GPR183, IRF7, MX2, SLC32A1, STAP1, ZBP1

Column: jamaophthalmol-e242891-s001.pdf-2-Gene_ID
Genes (11): APOE, BRIX1, CD300H, CH25H, DDX60L, GPR183, IRF7, MX2, SLC32A1, STAP1, ZBP1
